Paper: PMC3005135
Gene lists read by software from the paper's tables and supplementary files (Rummagene). Names were converted to human gene symbols, whatever the organism studied; row order is not kept.

Column: v1.xml-Table_1-Unnamed_0
Genes (7): MMP2 MMP12 MMP3 MMP9 MMP13 ADGRE1 CD68
